Paper: PMC9822106 (part 98 of 178)
Source: Rummagene, which extracts columns of genes from supplementary tables. Genes are given as human symbols even where the study used another organism, and not in the table's order.

Column: pcbi.1010761.s009.xlsx-Epi_GEMs-V3159
Genes (41): PBX2, PYGO2, ZNF224, LATS1, TOP2B, R3HCC1L, BCKDHA, ANKRD55, RNF14, EEIG2, ZNF738, CXXC1, APAF1, NOTCH2, ZSWIM4, ZNF778, SLC4A8, MOB1B, IL17RA, TMT1A, CAPN12, SARM1, EP300, EIF5AL1, FNDC1, FCMR, ATXN2L, PRKAR2A, SPTLC2, ZBTB39, TRPV2, SPEF2, MED1, CLDN3, POU2F1, CLU, IFI44, HSPB1, REL, ANKAR, CDK1

Column: pcbi.1010761.s009.xlsx-Epi_GEMs-V3160
Genes (42): ZBED5, RETREG1, KICS2, POLR2A, SUMO4, METTL8, IL4I1, SLC71A2, MYO1F, RNF169, IRS2, NOTCH4, USP25, ANGPT2, ITGAM, RIGI, CD300A, ANKZF1, SPTLC2, RAB12, CRYZL1, H2BC5, CXCL16, NBPF19, MIDN, CLDN5, TTC21B, SBF2, SH3TC1, KANSL1L, GAN, TNFRSF11B, KLF8, ATG2B, ZCCHC10, ZBTB38, PCDH17, RAB5B, KIAA0930, PELI3, TDRD3, POC1B

Column: pcbi.1010761.s009.xlsx-Epi_GEMs-V3161
Genes (43): NCBP3, GAB1, TTPAL, SMG5, PHLDA2, EPB41, IL11RA, TRIOBP, SMOX, DUSP28, PANK4, ASB7, COL15A1, RARRES1, WDR37, EGLN3, GAS1, PLIN2, DNAJB4, VPS39, PIBF1, MINDY1, GATAD2A, SCAMP4, BRD9, SESN2, NR2C1, ZSWIM9, FAM13B, JUP, AHR, CST3, EPCAM, ZNF517, FBXO46, SERPINB2, RCHY1, NEIL1, DDX51, ZNF638, TMEM106A, ZNF583, HIP1R

Column: pcbi.1010761.s009.xlsx-Epi_GEMs-V3162
Genes (45): ARRDC2, PITX1, VAV1, PPP1R21, FHIP2B, RNF216, GIMAP6, PRDM8, ARB2A, ZNF675, SLC26A11, CHUK, PAQR6, COG8, C19orf47, ZNF134, MAP3K3, KAT6B, KIF21A, GPR137B, BASP1, NPIPB4, ALPK1, RARRES1, TRIQK, MAU2, KCTD7, CCDC97, CD19, AGA, EXOC8, SH3TC1, ZNF263, TMOD1, WDR11, POLR1F, ZBED6, ZFP91, MCF2L2, YY1AP1, INTS1, TBC1D2B, DISC1, KIDINS220, NEIL2

Column: pcbi.1010761.s009.xlsx-Epi_GEMs-V3163
Genes (44): STN1, FNDC3A, KANSL1, TMEM71, VIRMA, DPT, ASXL2, FABP5, DHX37, C6orf47, FLOT2, CSTB, KRT8, CWC25, FBXO46, ASGR1, ZNF548, FMR1, SEC24C, DYNC2I1, CSF1, ZNF569, ZNF790, DOP1A, RELCH, PLIN2, METTL17, TBC1D2B, BANK1, SPNS2, ZNF10, MAFB, TAF1A, SYNE1, CBLB, ZSWIM9, ZNF8, DZIP3, CLASRP, S100A13, SACM1L, TOR1AIP1, MAP3K14, IVNS1ABP

Column: pcbi.1010761.s009.xlsx-Epi_GEMs-V3164
Genes (44): AKAP5, ZNF225, TP53INP2, COX18, ARMH1, SYMPK, MTMR3, KIAA0825, SGK3, ZBTB37, ASF1A, ZNF747, C5orf22, NUAK2, DUSP2, SELENOM, ITPR2, VWF, SP1, KLK8, LIMD1, IER2, CHM, RPUSD2, TRIM58, DES, HEY1, DBF4, DNAAF9, ANKMY1, CNOT11, ARMC8, MFHAS1, DUSP6, DENND1A, CTDSPL2, TNFSF13B, BRF1, CEP126, SETD4, MALL, RAB33A, VPS13D, CUL4B

Column: pcbi.1010761.s009.xlsx-Epi_GEMs-V3165
Genes (41): CCL8, VWA5A, VPS9D1, MICU2, IER3, ERRFI1, KRT80, EXOC3, H1-3, EXOC1, HPS3, FEM1A, B3GAT2, MAPDA, CCR2, CXCL9, HECTD4, TGFBRAP1, HYPK, CAMK4, SIN3B, CMPK2, TEP1, ZNF277, ATOSB, FCRLB, HCAR3, EME2, PEAR1, AHI1, CKM, PSME4, TK2, TNNT3, ZNF514, GABARAPL1, ZNF738, C19orf47, ZNF740, SFRP4, TREM2

Column: pcbi.1010761.s009.xlsx-Epi_GEMs-V3166
Genes (43): FXYD6, KCTD13, TGFBR3, GPALPP1, ZNF564, LAIR2, MIEF1, TBC1D5, ABCC10, ANKRD37, SGSH, ING1, MAGIX, SUMO4, TDO2, NLRP3, ING3, ABL2, RAB31, SUZ12, NLRP12, CTSO, SLC9A6, TCF7, AXIN1, BCL6, RAPGEF1, USF3, CTSB, LYAR, FAM91A1, FAM221A, MAD2L1, NPEPPS, IFIT1, COL1A1, ARMC8, SNTB1, PPP1R14B, SYNC, DCP1B, XPO1, ZNF225

Column: pcbi.1010761.s009.xlsx-Epi_GEMs-V3167
Genes (46): SGTB, SUPT20H, YTHDF1, METTL18, POLR2A, GLE1, H1-0, TMOD2, ZNF830, MPHOSPH9, ITFG2, MCRIP2, GTPBP2, YY2, SDC2, CUL5, ZNF726, HAGHL, ID4, CDKN2A, CCNYL1, JAG2, EGR1, PANK3, PRRC2A, METRNL, MTMR9, PBX4, ZNF316, CEPT1, CCDC80, CREBZF, AMPD3, TMEM33, ACOX1, GPS2, SLC30A7, BOLA2B, RPUSD2, CD83, GOLGA8Q, WRN, ATP10D, ZBTB38, RBM33, MPZL3

Column: pcbi.1010761.s009.xlsx-Epi_GEMs-V3168
Genes (46): RANBP9, ZNF548, UBR4, TMEM127, PPP6R2, AEBP1, SEMA4A, TBXAS1, SYK, LAMC1, PLPP1, NUDT17, RBM27, VILL, RNPC3, COL4A2, ANKRD13A, ADAT2, TTLL4, MYO7A, CCDC50, STIM2, KLHL26, NFIL3, USP11, AP3M1, SENP1, ALG6, GBP1, TPM1, TPP2, LILRB3, BRCC3, RBM12B, BEX4, NR5A2, RAB11FIP1, AMT, WDR76, MED15, CD300A, IFT38, WDR54, GSAP, SOX17, NFE2L3

Column: pcbi.1010761.s009.xlsx-Epi_GEMs-V3169
Genes (43): SYNE2, AGL, NUP58, WDR73, CEP162, SLC15A4, PHTF2, SLC35E1, IDE, SEC23IP, MIOS, FBXL3, TTL, STIM1, USP28, REM2, DCP1A, TMTC1, RNF130, XPO4, CAPN3, RRAGB, AUTS2, IL21R, APOBEC3A, RNF6, AP3S2, ITGA2, PDS5A, SYS1, ME2, TC2N, NPLOC4, VCPIP1, RBSN, SAMTOR, CEBPA, GKAP1, STK36, SGK1, AQP3, ECE1, PLEKHF2

Column: pcbi.1010761.s009.xlsx-Epi_GEMs-V3170
Genes (45): PTPRG, PCYT1A, TUBB4B, RPL23A, ZNF92, DGCR8, KIAA1143, LRRC28, SPG11, SPATA20, PMP22, STXBP6, DCUN1D1, WBP2NL, SORD, BICRAL, BRCC3, MYB, ANKRD44, ZBTB43, PARP4, RFX1, RBM15, MZF1, SNX22, BGN, PHC2, WDSUB1, SELENOP, KMO, ABI3, FANK1, TATDN2, C6orf47, SLC31A2, UBXN7, RPL3, LIMA1, ZBTB49, SGK3, NBEAL2, JSRP1, BCLAF3, ZNF595, USP4

Column: pcbi.1010761.s009.xlsx-Epi_GEMs-V3171
Genes (47): UBE2Q1, LRRC17, SEL1L3, ANKRA2, LRRC8D, HILPDA, ARMCX4, MMGT1, ZNF350, FHIP1B, DHFR2, SIK3, TBCD, RBKS, WDR11, COX4I2, PLPP5, H2AX, SLC25A40, IER5, SIRAL2, VEGFA, DGAT2, SYNGAP1, ZNF222, CSF1, NT5C2, SMAD3, PDE4DIP, PRKACA, ZEB2, RRM2, TMEM209, TRAPPC9, PARP10, TRMT2B, INKA2, PTGS1, MTMR12, PCID2, TOGARAM2, ZBTB41, APOD, CKS2, ITFG2, APOBEC3F, ARL8A

Column: pcbi.1010761.s009.xlsx-Epi_GEMs-V3172
Genes (46): YY1AP1, TMEM229B, PPP1R12C, NOSTRIN, MLKL, CCDC170, SENP5, EDEM1, SETD1A, CD40, N4BP3, GJA4, MCM3, YTHDF1, CEP128, NAP1L5, UBXN11, PNPT1, SCN1B, FTH1, WDR11, PAPOLG, ATP11B, LMOD3, MTREX, NR4A1, MFSD11, NATD1, CCP110, MVD, DOP1A, CASP10, SMPD1, FBLN1, ALDH1A1, KCNQ1, NUDT7, NUDT16, ADNP, TGM2, HDAC10, EXOG, SHLD1, STARD3, PLEKHN1, TLK1

Column: pcbi.1010761.s009.xlsx-Epi_GEMs-V3173
Genes (45): APOE, PRKCH, PLCG2, PATL2, KLHL21, GPR35, HELLS, ITPR2, ESM1, SYNGAP1, VPS33B, PTPRE, SLC35A3, VPS13D, CNBD2, POFUT4, ARHGAP25, ZKSCAN8, XCL1, BRD9, CAMK1D, TNFAIP2, ZNF688, G0S2, CISH, C11orf71, RRAGB, RAB24, HERC1, PPTC7, CEBPD, USP53, OBI1, MTMR4, KBTBD8, BCDIN3D, MAPK14, XRN1, LFNG, TLR10, ZNF92, GM2A, TDRD7, KRABD2, SAP30

Column: pcbi.1010761.s009.xlsx-Epi_GEMs-V3174
Genes (41): MLLT10, CISH, PCID2, TMUB2, ADAT1, MBTPS1, GPM6B, RGCC, TMX3, FBRSL1, IL18RAP, SIMC1, RRM2, CCDC184, SMC1A, SDE2, KCTD13, NFKBIB, SMYD4, PFKFB4, NAA25, TREM1, CEP120, CEP290, FLVCR2, PRMT2IP, ZNF143, PIEZO1, VWA5A, TPRN, SPATA33, EXTL3, IL11, NISCH, SS18L1, PPP1R3F, NUDCD3, CKAP4, ZNF169, AQP1, LETM2

Column: pcbi.1010761.s009.xlsx-Epi_GEMs-V3175
Genes (45): CCL23, ZNF83, NSUN5, MFAP4, MYO15B, SH2B1, TBPL1, IGFBP3, ANKRD37, YOD1, DLG4, RBMXL1, OTUD7B, SMAGP, ACTG2, RDH13, AKAP11, DKK3, ATP2B1, CREB5, MAFB, IFI30, SPRR2D, ADGRF1, ADAMTS4, ISG20, CHD7, EHMT1, CXorf38, CLSTN3, SFN, CRCP, ZSWIM4, RNPC3, UTF1, ERCC5, ZNF814, RSAD1, RASA2, ANKRD52, PAXBP1, SERPINB8, DENND2D, EAF1, PLEKHO2

Column: pcbi.1010761.s009.xlsx-Epi_GEMs-V3176
Genes (46): DEFB4A, SEPSECS, SGTB, ADGRE2, FSAF1, IL12RB1, ALPK1, ACAT1, DCAF15, ZBTB39, CAMK2G, ERN1, CIC, GCNT1, PAPPA, SPRTN, TMEM40, ZNF394, SIMC1, CLU, EMILIN2, DDIT3, ARSA, C10orf95, ZFC3H1, TIMP3, ZNF518B, CLDN7, PRKAG2, RPRD1A, DPP8, HERC1, PABPC1L, DDHD1, ABCA1, TRAF6, CHN1, BRSK1, STN1, MMS22L, LRRC58, SEC23IP, ZNF592, LMOD3, GALT, TOB2

Column: pcbi.1010761.s009.xlsx-Epi_GEMs-V3177
Genes (48): SCAI, GNAQ, SLC25A30, TCAF2, NFAT5, MYCL, CPD, SCN9A, TMT1A, IPCEF1, MYL1, RASA2, DCAKD, JAK2, DAAM1, ALPK1, TRPM7, CXCL3, ZNF638, MAN2C1, PMEPA1, ATP2B4, RHBDD1, CPA5, EGR1, RP9, KPNA5, MRPL1, SFMBT2, ZNF764, ADPRM, ZNF644, SLK, TOX2, HACD4, CDS2, DHFR2, ZNF2, HSD11B1, ZNF414, ZNF845, DENND4A, TAS2R14, MORN3, RNF216, TPRN, IFIT1, OXSR1

Column: pcbi.1010761.s009.xlsx-Epi_GEMs-V3178
Genes (40): ZNF319, SOS2, DLG4, ATAD2B, FBRSL1, CAMTA2, ROBO4, VPS36, SRF, HIF1AN, KLHL15, DMXL1, CRKL, SLC16A4, ATP10A, ZNF787, SMG5, RBM45, DNAJC5, MEF2D, SELENOO, MDFIC, SP4, TRPS1, SERPINB5, NHSL2, PGPEP1, FBXW4, ZBED4, CEP78, IL24, CD101, IGFL2, GPANK1, TUBGCP2, BBS9, KPNA6, FBXL17, USP22, DNAJB4

Column: pcbi.1010761.s009.xlsx-Epi_GEMs-V3179
Genes (47): ABCB10, HAS1, PSPC1, ZSWIM6, KDM3B, ULK3, PHTF2, NBPF12, HPS3, SUPV3L1, CD177, PBXIP1, TSLIG2, OXR1, MMP11, CCNK, STAT5A, RABGAP1, FAM24B, CTBS, TF, IL12RB2, ZSCAN25, KRABD5, ISG20L2, TSPAN13, ERCC5, KDM7A, KLHL20, RNF138, ARHGEF26, FIZ1, TSC1, LMCD1, EP300, ZNF839, D2HGDH, ELMO1, TRIM33, TNFSF13B, P4HA1, DMKN, USF3, TIFA, FBXO48, FPR1, MMGT1

Column: pcbi.1010761.s009.xlsx-Epi_GEMs-V3180
Genes (48): DUSP5, PURB, CREB1, WARS1, LEAP2, CCNB1, TUBGCP2, ARHGAP12, EIF5AL1, STK39, ATF3, UGCG, CFD, PDGFRL, ZNF738, IVNS1ABP, PRR12, SNIP1, ASNS, DEPDC5, MT1F, SYT5, DDX60, LAMB3, IFRD1, GPR15LG, HAMP, STK38L, CWC25, ZBTB18, CLDN15, COG8, GRIPAP1, SLC36A1, COX18, COL6A1, AGER, TMEM131, CIITA, STRIP1, LRRC17, DDX60L, GALT, P4HA1, CDH13, ZMYND8, MR1, PDK1

Column: pcbi.1010761.s009.xlsx-Epi_GEMs-V3181
Genes (45): EBLN2, SMAD9, ZNF74, SRRT, USP22, AP5M1, KIAA0586, POLK, USF3, CAVIN1, C1orf56, CDAN1, NAMPT, SP3, ACLY, KIF21A, NAGA, SLC16A13, ELK4, CLDN7, GGA3, NAB1, TUBGCP5, TRPM2, AKT2, UBR3, COLGALT2, MGRN1, FICD, MAPK14, MMRN1, CREB5, MTERF1, COG2, MICAL3, TTC22, CCN1, HAVCR2, TFEB, MLLT10, NEK9, CISH, DENND4A, HDIP1, SORD

Column: pcbi.1010761.s009.xlsx-Epi_GEMs-V3182
Genes (42): NFKBID, MFAP2, CXCL1, ZNF211, POLR3A, MAP1LC3B2, FBRSL1, SH2D1A, ZNF568, ZNF516, UXS1, C2orf68, KCNE3, CLDN11, CLCN5, MAP4K5, CFAP410, AIF1, FDXACB1, MPPE1, ZNF586, LRRC14, AP5B1, ASCC3, ZNF263, MAP3K11, IGF2, POU2F1, GPALPP1, FCGR1A, RETREG1, DCAF1, CD72, SLC25A42, KCNJ2, DTX3, LMCD1, YBX3, TNRC6C, RAP1GDS1, PANK3, FCF1

Column: pcbi.1010761.s009.xlsx-Epi_GEMs-V3183
Genes (45): SEMA3A, STX12, LMCD1, AKT3, FPR2, FBXW4, RAB9A, SS18L1, SYCE1L, NUDT17, EEF1G, LYNX1, GEM, SORL1, SBK1, OASL, CSF2RA, SULT2B1, MAML2, FBXW8, HNRNPLL, YOD1, TGFBR3L, SLC4A8, N4BP3, TMCC1, LASP1NB, TSPYL2, AOC1, XBP1, GMEB2, PLCH2, GDF15, C1orf174, QTMAN, TMEM140, TGM2, FNIP2, S100A2, CCDC88A, HGSNAT, USP11, CCDC152, GCHFR, DNAAF2

Column: pcbi.1010761.s009.xlsx-Epi_GEMs-V3184
Genes (45): ZNF18, IL13RA2, NFATC1, OAS1, GMIP, ORC4, ADPRM, ANGPTL4, MAGEH1, ZCCHC2, CFB, EHF, DZIP3, ARL4C, IGSF8, ZNF688, VPS36, CSGALNACT2, PHTF1, SHLD2, ZNF624, ADAT1, PI4KB, SOCS5, PPP1R10, ELF4, ANKRD36, SNX29, TRIM23, LMTK1, GMEB1, LSM14B, CAPN7, FLVCR1, ZDHHC7, TTBK2, RARA, FAM184B, RETREG3, FHIT, SLC16A13, SERAC1, MON1B, GNGT2, RGS1

Column: pcbi.1010761.s009.xlsx-Epi_GEMs-V3185
Genes (45): PBRM1, KRT7, IL3RA, AOPEP, BTBD7, ZNF865, CP, SERTAD3, CCN1, TCEANC, DAPP1, ASXL2, SMARCC2, INPPL1, ANKRD13A, POLRMT, AARSD1, TNFAIP6, AMMECR1, CTDSPL2, PACSIN1, DNAJC13, ZBTB37, BORCS6, ACSF3, CEPT1, ACBD4, CHKB, ADGRL4, VPS13D, USF3, SPMIP8, COXFA4L3, ACADSB, MAP1B, MMP1, GPR137B, CCNG2, PI4KA, NBPF19, AGER, ITGB4, SFN, S100PBP, SLC26A11

Column: pcbi.1010761.s009.xlsx-Epi_GEMs-V3186
Genes (44): U2AF1, ZNF800, STAM2, PTPN22, IGFLR1, RBMXL1, RIN3, METTL3, PANK4, PAXBP1, TGFBR3L, SKIC2, SFI1, CXCL14, GCNT2, VPS54, SETX, NAP1L2, TAF8, PLAUR, ZBTB44, LAMP3, ADAT1, TOP3A, UBXN11, FGR, CLDN3, ZIK1, MACIR, ITGB8, TSPYL4, POLR2A, LEAP2, PPWD1, RASGRP3, SULF1, ZNF33A, ZFP91, MYL9, POFUT4, FAM169A, ZBTB21, XYLT1, H2AX

Column: pcbi.1010761.s009.xlsx-Epi_GEMs-V3187
Genes (46): PATL1, TRPS1, RAB37, MED16, ASXL2, SH2B2, MEGF9, ASGR1, ARAP1, QSOX1, SESTD1, MTM1, METTL4, ANGPTL4, PPM1A, TRIQK, ARL4C, CLIP4, RLF, SEC24B, NEDD9, ACTR3B, ANKAR, CAPN10, KLF7, NAA25, CCDC170, GATAD2B, SGMS1, NEK7, CRTC2, PGPEP1, CGRRF1, ZNF528, TMEM87B, SLC23A2, CCDC186, TUBD1, ADGRL2, TMCC3, USP18, AP4S1, COL18A1, USP10, MCF2L2, LGALS3

Column: pcbi.1010761.s009.xlsx-Epi_GEMs-V3188
Genes (47): CLN3, OTUD7B, AGFG2, ZNF699, CEMIP2, ZFR, BNC2, ACTL8, PER1, PLXDC2, CDS2, HIVEP2, RNGTT, KIAA2013, CCNL2, ANGPTL4, SLCO2B1, DNAJC13, ZNF124, ZNF84, FOXP4, PITX1, SUN1, HSD11B1, GPD1L, VHL, RENBP, ZNF624, ZNF184, CXXC5, TSHZ2, MMP25, NELL2, LYNX1, AQR, SENP3, DOP1B, TNFAIP6, APBB1, SYMPK, SDC4, YBX3, ARID4A, NIN, ZNF362, C12orf76, ADAM17

Column: pcbi.1010761.s009.xlsx-Epi_GEMs-V3189
Genes (44): TSLIG3C, PPOX, RBM34, HSF4, BTBD9, COG3, ZNF708, TMEM167B, SLX4, HSPA1A, MRPL1, ZNF487, AKAP8, ADGRG1, APOBEC3F, NEK7, RAB1B, ADGRF5, DNMT3A, PIK3C2A, LCOR, TRIM21, DMGDH, ZNF552, CYP1B1, CRTC3, C2, STRADA, METTL18, TTL, NFIL3, HSPA2, SF3B3, NEK8, GTF2IRD2, BCL9L, NOMO1, COG8, TAPBPL, CDA, GPR146, SUSD6, MCM3AP, CNEP1R1

Column: pcbi.1010761.s009.xlsx-Epi_GEMs-V3190
Genes (46): CLEC2D, ZCCHC7, ACACB, ITGA9, CHKB, HMG20A, UBR1, BCL2L11, DGCR2, STK36, RPRD2, FMO5, FGD4, S100A2, NRG1, CHST2, GNA13, VPS13C, ATXN7L1, DDX10, ABLIM1, PPM1L, SENP3, CD14, CCDC184, FAM219B, PIK3AP1, ACSS2, COL1A1, BRD3, SLC38A7, ZNF398, ARL8A, C20orf204, CDKN1C, HAGHL, FCAR, TMEM106B, KYNU, SWT1, CNTRL, WAPL, FBXO42, TIAM1, ATP6V1E2, QRSL1

Column: pcbi.1010761.s009.xlsx-Epi_GEMs-V3191
Genes (43): MT1H, TMTC1, KIAA0319L, TAS2R14, CHST2, ATXN7L2, NOD2, SFT2D2, RNF6, KDM3A, LIMA1, BTN2A1, RNF122, RNF44, TRIM59, MTREX, ZNF335, SPRR2F, GIPR, CRISPLD2, HOXB4, SEC24B, WDR11, SLITRK4, AKR1C2, HES1, FTH1, PRKAA1, SENP1, FAR1, TRPM2, PLEKHG3, NPIPB15, ZNF2, FCAR, TLR1, SAMD10, NQO1, IL12RB1, DCAF8, KDR, OXR1, SERINC2

Column: pcbi.1010761.s009.xlsx-Epi_GEMs-V3192
Genes (45): GAB3, SC5D, FAM177B, RSAD2, CLDN3, GATAD1, HUS1, ESCO1, METTL18, PPP1R3B, PPP1R12C, IRGQ, TSGA10, RPP21, OLFML2B, LLGL2, RAB5B, IRF9, SYT11, C2orf69, CEP250, RASGRP3, DDX60, CHORDC1, NUAK2, TFPI, RBM22, KCTD2, FMR1, PPFIBP1, WDR37, SCAF8, VEZF1, ZFHX3, RNF146, TOGARAM1, MIA2, TNFAIP6, PELI3, GATAD2A, ZNF516, ZNF821, USP53, RPL23A, XKR8

Column: pcbi.1010761.s009.xlsx-Epi_GEMs-V3193
Genes (45): ACER3, CCDC30, PPFIA1, SBNO2, PFKFB3, CHRNE, CADM1, GZMK, KCTD2, WDTC1, ZCCHC3, RAB27B, ZNF577, RAB11FIP2, LIPE, BAG3, ID1, ZNF813, SLC4A7, RPS6KA3, EXOC2, MBD6, SPRR3, LSR, SESN3, ABHD2, F8A1, CHM, CLK2, ZNF595, HOXB4, PRKCE, MCM7, WAPL, DDHD2, SNX20, NSUN3, KANSL2, KLRC2, USP25, ARRDC2, SIDT2, CAVIN3, EGR3, BRD3

Column: pcbi.1010761.s009.xlsx-Epi_GEMs-V3194
Genes (44): SPMIP4, RAP1GDS1, BCL2L1, ASCL2, REXO1, SAXO6, PARP6, SPNS2, CRIM1, GCA, IFI27, ANKRD37, AHNAK2, KANK3, STIM1, SERPINB3, PPP2R5E, STAT5B, NGDN, NGLY1, PAQR8, ARK2C, CEP192, FNDC3A, OLFML2A, MGA, HSF4, ATP10D, P2RX1, CHIC1, FAM110D, LYPD2, PIDD1, ZNF382, RASGEF1B, ZMYM6, GTF2IRD2, ANXA3, AP5Z1, RNF125, MCM7, CHD8, SEC24D, ZNF830

Column: pcbi.1010761.s009.xlsx-Epi_GEMs-V3195
Genes (47): CALCOCO1, SLF1, AOC1, GSE1, ZNF554, ABCC1, CCNA2, CES4A, TNFRSF18, KLF10, USP10, C2orf68, GMFB, WDR37, GAS1, C2CD5, SULT1B1, AKAP8, ANKRD13A, SYNC, ARFGEF1, TDRD3, CCAR2, HGF, ID1, WWTR1, OPRL1, ETV3, C17orf67, GALNT1, ERCC6, NOP9, USP38, SOX4, PYGL, RAD51B, DENND6B, RNF111, NFX1, OAS2, SLC15A4, DOK3, LYAR, MCEMP1, PTMA, PXDN, DCAF8

Column: pcbi.1010761.s009.xlsx-Epi_GEMs-V3196
Genes (43): EPC2, MAML2, TULP4, SGSM2, NUPR1, SLC7A5, NR3C1, CAVIN3, FCGR2A, PIBF1, BICDL1, SLC25A37, SIN3B, BLOC1S3, THAP7, ZNF276, MAP3K3, IDE, ZNF430, STRN3, LIMK1, PKIB, LILRB3, ABHD10, POLD4, CDHR3, EED, RANBP9, NEU3, PHAF1, RHPN1, ASB1, CA13, ZNF461, JAG2, LPAR2, ZNF605, ARIH1, SPON2, CCND2, ATF7IP, NFIL3, BTLA

Column: pcbi.1010761.s009.xlsx-Epi_GEMs-V3197
Genes (45): OGG1, ARL4A, CACNA2D4, ZBTB24, SPINT1, GPR160, ING1, GPS2, FRMD4B, NBPF20, UACA, TNRC18, CYB5D2, CXCL10, ITPRID2, KIAA1143, ZNF280D, SPEF2, MMD, OPA1, FIZ1, SLC11A1, GABARAPL1, BAMBI, IL12RB1, VPS36, ACSL1, TBC1D14, ETV7, MXRA8, RNF122, YPEL4, VPS8, SMIM5, ATXN7L3B, EFEMP1, USP35, MTMR10, LRRC7, DEPDC5, PMAIP1, NFIL3, MIGA2, TRMT10B, DHRS3

Column: pcbi.1010761.s009.xlsx-Epi_GEMs-V3198
Genes (49): RANGRF, TNFRSF12A, MTRFR, CMTM4, CEP250, KLHL27, ZNF587B, PIF1, TMEM120B, CCDC80, INPP5B, LILRB2, SARM1, MMP19, SNX10, DCAKD, MBD3, EEF1G, TOP2B, GPR137B, SH2B3, SRD5A3, NBL1, CNTRL, SLCO3A1, ARMCX5, RAD51D, SOX17, MEF2D, PPP1R3D, TTC22, NRP2, AKR1C2, PHKB, TNNI2, COG8, HPSE, ELF3, ZDHHC21, DNAJB1, ETV7, RNF43, ADNP2, KPNA5, EFEMP1, ATE1, TASOR, LRCOL1, BTN2A1

Column: pcbi.1010761.s009.xlsx-Epi_GEMs-V3199
Genes (45): SLC35A1, ITPKB, ITGB8, C1orf21, MBD5, LIMD1, LACTB, FBRS, LILRB3, ZNF814, SORT1, FAXDC2, SLC26A11, USP51, PHLDB3, ADA, HDAC4, TMEM86B, GTF2IRD2, TRMT10C, CD200, RBP5, CLCA4, DCAF15, TRPM7, ZNF561, BMPR2, SPTLC2, SLC8B1, USP47, FAM219B, SLC2A1, TUT1, SAMD10, STK11, NBEAL2, CCL28, C11orf21, PARP4, TMEM209, CALCRL, SCX, LILRA5, MLLT11, EXOC2

Column: pcbi.1010761.s009.xlsx-Epi_GEMs-V3200
Genes (45): PRKCA, BTG1, SDR42E2, FOSB, ZNF764, PPP4R3B, ZDHHC2, TRIM11, NUP214, CHIC1, ZC3H8, CCDC136, SDCBP2, CBFA2T2, PCNA, ZC3H18, RASA1, HDAC10, DMXL1, MMP10, ZKSCAN2, DENND4C, TRIOBP, ADGRL2, CHI3L1, GPR137B, YY2, PRR4, SLC22A15, EXOC1, CCDC144A, DPP8, FGFBP1, TMPRSS6, NNMT, SLC35E3, ME2, ATG2A, IST1, ARHGAP25, ZNF384, CRLF3, MRGPRF, CCN2, FHIP1B

Column: pcbi.1010761.s009.xlsx-Epi_GEMs-V3201
Genes (43): LRRC7, CCNL2, TMEM135, SNRNP48, CD1C, CD83, KANSL2, NBPF20, ZBED6, PGGT1B, IL1R2, KDM6B, ANKHD1, SP4, MXRA5, CIC, ZFP62, RNF39, MARF1, TRAPPC10, PDLIM1, PLEKHN1, SAA1, TMEM192, KCTD12, SERPINE1, APOBEC3F, NCOA3, MYEF2, TUBB2A, TBC1D9, TMTC1, SPI1, HINFP, SPINK2, CLDN4, RP9, ZMAT3, ZNF638, VPS33B, OTUD5, TCF20, THAP1

Column: pcbi.1010761.s009.xlsx-Epi_GEMs-V3202
Genes (43): MTERF2, SLFN12, TNFAIP3, ABCA4, PRR7, MTMR4, ACLY, RRN3, PIAS3, ZNF8, ZMYND11, SEC23IP, ARL14EP, SGK1, CDKN2D, TVP23C, POLRMT, MRPS31, RYBP, ANKMY1, RENBP, DNMT3A, SP140L, AMN1, EMP2, ZNF587, ETV1, ZBTB14, KBTBD8, NLRC5, DGKH, SPIDR, ITPR1, MLH3, LYL1, USP47, PGF, CIITA, TSC2, USP20, C1R, PGAP3, BORCS5

Column: pcbi.1010761.s009.xlsx-Epi_GEMs-V3203
Genes (45): SUPV3L1, OSCAR, COX18, SPIDR, CHUK, ARSB, ZBTB40, SLF1, FEM1B, RFXAP, WDR37, CBR4, UBE2Q1, SMKR1, CLDN14, ATXN7L1, MXD1, ETS2, POLR1F, RAB11FIP1, STK24, DIDO1, TMEM140, ING5, MAGIX, SLC25A44, WDR82, MS4A7, ZNF836, DSC3, ACAA2, CPT1A, USP28, TMEM182, UCN, ZKSCAN3, GOLGA4, ZBED2, KLHL25, RFX7, CIART, EID2B, MLLT6, P4HTM, PGF

Column: pcbi.1010761.s009.xlsx-Epi_GEMs-V3204
Genes (43): HIPK1, SLC8A1, GAB3, CXCR6, BBIP1, FAM193A, MOB1B, AXL, CCDC159, RAP1GAP2, HELLS, MSRB1, H6PD, IFIT2, NSUN3, FAM111A, SETD7, CCNT1, FAP, ZNHIT6, KRT6A, TFRC, ARL4A, KLHL15, PIGN, SHLD1, SNAP47, RHOV, TTC7A, SOS2, BCAT1, ZNF318, NAAA, BPGM, IL24, IL18R1, ANKRD36B, ZMYM6, RMDN2, FAM13A, TIAM1, ZNF784, SOBP

Column: pcbi.1010761.s009.xlsx-Epi_GEMs-V3205
Genes (45): NUDT17, PURB, FBXL4, FSD1, GPATCH2L, GTF2H2C, CPEB3, KIAA0232, PLEKHG2, RALGDS, CTSC, RALGAPA2, ACOT4, CAMTA2, ZNF585A, NUDT7, CCN5, TRANK1, INHBA, ZNF395, GPX1, ZNF410, MAPK14, TRIM25, CACNA2D4, DYRK2, ZNF92, OSGIN2, KPNA6, KRT4, AGO2, GEMIN7, GATAD2A, PLCL2, DAB2, ANKFY1, RBSN, HIC2, VPS45, RHBDD1, JMY, USP11, KLHL36, ZC3H7A, SPRR2A

Column: pcbi.1010761.s009.xlsx-Epi_GEMs-V3206
Genes (41): NIN, ANKRD17, ST3GAL2, ZDHHC17, RNF111, PUM1, OBI1, KMT2D, ANKRD27, C1R, ZMYM6, RPL7, RGS2, CALCRL, POU2F1, SNX18, ADNP, ADHFE1, AMN1, ZDHHC1, PSD4, RRAS2, RARA, NELL2, GADD45A, DMAC2L, ZNF780A, CEP350, PRPF39, EBI3, RAD1, BGN, MCM9, MINDY1, ABCB7, ZSWIM1, ZBTB37, SYT5, INTS4, CEP78, BTBD7

Column: pcbi.1010761.s009.xlsx-Epi_GEMs-V3207
Genes (46): ZBTB34, ZNF350, ASB8, SDR42E2, BLTP1, FBXL20, CTDP1, C1orf21, CHCHD6, KIAA1958, PRKAB2, CDAN1, POU2F1, RPS6KA4, MAP3K3, RRM2, BATF3, ZNF385D, DUSP22, ZNF7, C16orf54, YTHDF3, MEX3C, CD5, ITCH, RNF4, PPFIBP1, MLH3, SERPINA1, DAB2, ZNF785, SUMO4, ZNF764, EXD3, ZNF143, PBXIP1, CREB5, ZNF512, CSTA, DENND1B, RAB11FIP4, DUS2, GCC1, CREBBP, MEOX1, CASP2

Column: pcbi.1010761.s009.xlsx-Epi_GEMs-V3208
Genes (40): VILL, ZNF628, LIX1L, NBR1, TOB2, MTREX, POLG, ANKRD42, RAD9A, GOLGA8A, SYNGR1, UVSSA, TANGO2, CTBS, DPP8, VPS41, LPCAT2, FCGR2A, SUPT6H, CTC1, CRTC2, PREX1, PIF1, SMAD5, CD79B, MXI1, MTHFSD, IL6R, GBP3, GPR137B, KIF19, AGK, FAM110A, AGL, ZNF430, ZNF677, CASP2, ECD, DNAAF2, NR4A3

Column: pcbi.1010761.s009.xlsx-Epi_GEMs-V3209
Genes (46): CCDC30, ANKZF1, HP, FCHSD2, HPS1, SAMD9L, ERMP1, ZNF678, KLHL9, TMEM154, USP12, STAU2, DST, ARHGEF40, CD8B, CARD11, RRAS2, CMIP, PHTF2, CATSPERG, ANGPTL2, H2AC20, H2BC15, MSL1, CAPN7, TMEM60, ORMDL3, PLAUR, PRR14, MAML1, GDPD5, TFPI2, KCNE4, AKAP17A, ICE2, KIAA0586, TBKBP1, SLC60A2, ZNF544, USP49, BMP2K, ZEB1, SBF2, MDK, TEP1, TMEM260

Column: pcbi.1010761.s009.xlsx-Epi_GEMs-V3210
Genes (45): UBR3, CLEC11A, GSTA1, SLC25A38, ADNP, ITGA10, ZFAND4, TENT4A, UPP1, ING5, ABHD2, TRAPPC2, SFT2D2, BLM, DLG4, SERINC5, HNRNPLL, FMR1, TTC22, KLHL18, XPNPEP3, HS3ST3B1, PYROXD1, XPO7, MALL, FYRD1, ZNF141, NOP9, ARSA, CLU, DDX3Y, ABI3, AP5Z1, SEMA7A, RNF125, SLC8B1, UAP1, SBSN, PPIF, HBB, CHRNE, ZNF680, SNAPC4, CMTR1, NFE2L3

Column: pcbi.1010761.s009.xlsx-Epi_GEMs-V3211
Genes (42): DHX30, NID1, STK26, EFNA1, SPINK6, SUGP2, SNX29, EMCN, EIF5A2, CCN5, TTF1, KIFC2, AGER, CEP78, GPALPP1, APOL1, MYBL2, MILR1, IP6K1, TRIM4, GMCL1, EXOG, TSLIG3C, LRRC2, AZGP1, CEP290, CYRIA, FAM13B, CTSK, GJA1, SOCS5, PTCH2, ATXN7L1, LRRC37A2, TMEM131L, PI3, ISG20L2, TIPE1, CAVIN3, ZBED5, GSK3B, XRRA1

Column: pcbi.1010761.s009.xlsx-Epi_GEMs-V3212
Genes (46): ZNF816, TREM2, TOP3A, ZNF500, RCN3, GPR155, BLOC1S3, NDST2, OTUD3, SCO2, AKAP17A, FASTKD5, CASC3, STAM, MMRN2, WDFY1, SLC39A10, CDHR3, SDC1, PTGER2, NPTN, BTBD7, XPO6, XPC, SERPINB3, MEMO1, AMDHD2, SMIM14, PTER, STK38L, MLLT11, COL6A1, C2orf42, VPS33B, IKZF4, AKAP8L, IGFL2, GNG8, PTP4A3, AP2B1, MGLL, ZNF324, CUX1, ARAP3, PI3, DUSP18

Column: pcbi.1010761.s009.xlsx-Epi_GEMs-V3213
Genes (48): RIC8B, PDK4, ZNF184, STAM2, HACE1, CIMIP2B, AP1G2, GNG2, FBXW8, TFPI, GABARAP, IL17A, KSR1, PRKCE, CXCL17, VMO1, MPHOSPH9, PTTG1, ANXA3, SELENOP, MX1, ANKAR, CTLA4, SYNJ2BP, USP12, CHM, SPHK1, EHMT1, ABCA2, CHST13, SWSAP1, GAPVD1, YY2, SUSD6, ZNF248, AP5B1, EGR1, S100A7, SYNE1, KLF2, IL1R1, ASB7, AVL9, COG3, GIMAP7, FRAT2, DENND5A, QTGAL

Column: pcbi.1010761.s009.xlsx-Epi_GEMs-V3214
Genes (45): RAF1, RBM15, NAP1L5, FRY, PRIMPOL, MDM2, RABGEF1, SEC16A, CPD, ZNF487, CD300LB, IGFBP6, COL4A2, NDRG1, ETS2, CCDC136, CAMK1D, IL4I1, IPO8, TMEM88, SOCS3, CRYZL1, CPSF7, MDFIC, SYMPK, CXADR, FPR1, ARL8B, THAP5, NLRC5, CDKN1C, SLC9A9, ZNF816, RFX3, BICDL1, MAP3K14, GNG8, ADTRP, ID2, TBC1D24, ZNF383, RIPOR2, TRIB1, INPP5K, PTAFR

Column: pcbi.1010761.s009.xlsx-Epi_GEMs-V3215
Genes (46): ETNK1, ZNF764, MTF1, SBF2, LETMD1, RANBP2, ABHD17A, RBP1, OSBPL7, SLF1, SERINC2, PEX6, ZNF567, ZNF506, CYB561D2, ACSL4, TTC21B, ZBTB25, FXYD2, FBXO9, HILPDA, KCNE1, NCOA3, MYLIP, KCTD21, HIVEP2, CDADC1, MFAP5, MBOAT1, ATXN7L1, HIC2, LY6G5C, MAML1, ZNF677, TFF3, TYK2, KCNK6, LYSMD3, SCAPER, PRKAA1, ZNF184, CWF19L2, RNASEL, FICD, ATG7, RALGAPB

Column: pcbi.1010761.s009.xlsx-Epi_GEMs-V3216
Genes (46): UBAP1L, ABHD5, ATAD2B, MID1IP1, PPP1R3F, ZNF611, CHD1L, CLASP2, RBBP5, RGS9, SAMD9, CBX7, SESN3, RAPGEF6, DENND3, EMP1, PPP1R9B, CCDC50, LETMD1, PUS10, YJU2B, ENTPD4, TOP2B, C5AR1, RPGR, ZNF136, ZNF510, CCDC184, CEP350, MGLL, FAM76A, EEF1G, NFIL3, TMEM168, MMP1, BCL2L1, PTCH1, KIAA0040, APOLD1, MFAP2, MCTP1, PRR4, OSBPL10, CMTM8, ZNF502, PLAG1

Column: pcbi.1010761.s009.xlsx-Epi_GEMs-V3217
Genes (38): SPRR2E, ZNF559, GK5, FBF1, SRRT, DISC1, GABARAPL1, SPTBN1, IL1R2, DAGLB, UBR2, LYPD2, PF4, RCN3, TSPAN4, FAM13B, ADRB2, EHMT2, ENPEP, SPOPL, WASHC1, MAFB, ZNF407, DYSF, GNAQ, STAT6, SMAGP, SUCO, SUPV3L1, USP6, ZNF251, ZNF12, BCAS4, SIRPA, FRY, NFAT5, TCOF1, FOXJ2

Column: pcbi.1010761.s009.xlsx-Epi_GEMs-V3218
Genes (43): SWAP70, VPS13A, SPRR2G, ZNF518B, PTPRN2, IL33, MAP1B, GTF2B, HPS3, DCAF1, TM6SF1, ARB2A, H2BC15, AP3S2, PPOX, AKNA, DNMT3A, RPS6KC1, BTAF1, BRD9, UBASH3B, MAP3K14, POU2AF1, TRIQK, PCOLCE, PHACTR1, NUAK1, CCRL2, ZNF275, NGLY1, LCOR, KDM1B, ZKSCAN1, KMT5C, CALHM6, HES4, SUPV3L1, SETD4, PROSER3, FBXO21, ZNF587, XAB2, TRMT1

Column: pcbi.1010761.s009.xlsx-Epi_GEMs-V3219
Genes (46): HSPBAP1, FBXW7, MAN1C1, EPB41L3, ZNF587B, TTL, KDM4B, ITPRID2, NKRF, GPHRB, CLK4, MSH3, NOL12, PTPN22, QRSL1, PTGES, GON4L, ZNF517, KIZ, MX2, TMUB2, PNPLA2, ZNF281, CDH5, SYT11, PDGFB, MAP3K1, PATJ, APOC1, DHX40, CLIP4, KLHL15, ARRDC4, CMPK2, PRMT2IP, FBN2, LMOD3, ECD, POLH, EXTL3, AUTS2, USP32, TREM1, DGAT2, EIF3C, CD177

Column: pcbi.1010761.s009.xlsx-Epi_GEMs-V3220
Genes (41): C1orf174, AEBP1, SBF1, FSCN1, FASLG, ZNF638, NOL12, MAPDA, FBXO11, ZFAT, VILL, CXCL14, SLK, IL23A, HYCC1, ITPR1, MSC, LDLR, TCF20, CD86, MINDY1, SBNO1, RAB11FIP2, METTL22, LAMP3, TYW1B, RBM10, PROSER1, C1orf162, PTCRA, NAF1, CASC3, WDFY3, CAMTA2, ICAM1, BRWD3, SDC2, PLAGL2, TIA1, OSGEPL1, ZNF44

Column: pcbi.1010761.s009.xlsx-Epi_GEMs-V3221
Genes (45): RCAN2, SLC30A7, STX17, SAMD4A, ZNF287, TTC33, AKAP17A, ARID1B, DIPK2A, SLC22A15, RHBDF2, OSGIN2, TOR1AIP1, BDKRB2, ZNF160, NHERF2, ENO2, RUNDC1, ZNF124, NADK, CUL3, SGSM1, SFXN3, HAGHL, MFAP2, PGGHG, PCOLCE2, KCNQ1, SECTM1, JAML, XPO1, SEC31B, TXNDC11, PLEKHO2, IGFBP4, ZNRF1, ZNF502, PIAS2, AGAP6, PRPF18, PIGN, BACE2, IL9R, STMN1, PALM

Column: pcbi.1010761.s009.xlsx-Epi_GEMs-V3222
Genes (45): FICD, AFTPH, TCF7L2, C17orf67, PTPRE, CLCN7, C5orf22, TCTA, CA5B, GNA15, IFITM1, CPSF7, IGFBP4, CYB5D1, NAA16, PLEKHO2, RBKS, TMEM88, TMEM192, MAN2A2, YBX3, DMTF1, RNPC3, PHKG1, VPS36, ERGIC1, CLCA2, PTAR1, ZKSCAN8, ACTA1, SPON1, PIK3CD, ZNF410, CCNY, STAM, ZBP1, GGA2, RIN2, C2CD4B, OASL, SMAD5, ACRBP, GALK2, TCP11L2, ATOSB

Column: pcbi.1010761.s009.xlsx-Epi_GEMs-V3223
Genes (43): MAN2B1, PDE7A, LRRC25, RBM33, PHF3, ODAD3, ARHGEF9, NAA16, SERPINE1, GAS6, FCSK, HMBOX1, CLCN7, RPS3, CA5B, PYGL, FGFBP1, ST3GAL2, NR5A2, USP18, PADI2, DOCK10, ABCB10, NBL1, ZCCHC24, TBC1D4, ZBTB33, RNF44, TOR1AIP2, ATP9B, TCOF1, ZNF385A, TMCO6, MEST, LRIF1, TANGO2, ZNF468, ARNT, DAPP1, TTL, SPOCK2, IL11, UNC119

Column: pcbi.1010761.s009.xlsx-Epi_GEMs-V3224
Genes (44): TNFSF15, PLIN2, GCLM, MADD, GPR132, TMEM106A, MLLT3, APOBEC3G, TBC1D19, GLMN, R3HDM2, GEMIN7, ZNF554, PAFAH2, BIRC3, SIRAL2, GJB6, LCAT, PSD4, METTL3, CD22, CCND2, SPIN2B, LCN2, ATP6V1B2, PASK, F8A1, CCDC3, RGS3, ARK2N, CDKN1C, S1PR1, HSH2D, CREM, FAM219B, LYRM9, WDR27, CD83, NICN1, BRD9, ZNF441, PRMT9, GATD3, SCAF8

Column: pcbi.1010761.s009.xlsx-Epi_GEMs-V3225
Genes (45): LIPA, FBXL20, BCL2, HDC, RHOU, WDR37, KBTBD11, SLC43A1, CAPN12, TNS2, CCDC82, TEPSIN, DRC12, JOSD1, CD69, OAS3, UIMC1, MANBA, RFXAP, PGF, ZFAT, UBA1, CEP135, HIPK1, N4BP3, ARMC2, TLE4, CCNB1, NEMP2, SPRY1, MED1, ZSCAN12, OLFML2B, SCO2, SELE, EXOC6, KDM2A, TATDN2, SESN1, NLRC5, DIP2B, ZFP82, SF3A2, PCYT2, TLE1

Column: pcbi.1010761.s009.xlsx-Epi_GEMs-V3226
Genes (44): CEP120, IL24, ASPM, ZKSCAN8, ALG13, PANK4, GABBR1, ELK3, RAB3D, SLC17A5, RAPGEF6, G2E3, DNAAF9, AKR1C3, CCDC102B, TTC22, BBS2, PATZ1, ZDHHC17, ZNF571, GAS6, PAFAH2, ADA, FAM8A1, HCAR3, SUGCT, BICDL1, SHISAL2A, PCNA, ASB7, F8, RNF146, ZNF557, ACER3, PNPLA8, GPALPP1, TTC12, ADAMTS4, DST, PITPNM2, DCTN4, ARMC5, KLHL15, NISCH

Column: pcbi.1010761.s009.xlsx-Epi_GEMs-V3227
Genes (41): GPR137B, MFSD8, OSGIN2, CCDC9, HHAT, ARHGEF7, CTSO, NCBP3, SLC25A26, FAXDC2, POLR2M, MTERF2, PTPRN2, NOMO3, S100P, CWC25, RHBDF2, THADA, HPGDS, AHR, ACE, PRKCE, CBLB, ZNF808, ZNF548, EIF3C, ZNF280C, LAMC2, ZNF234, POU3F1, ZBTB10, PLA2G6, BLOC1S3, BCL2L11, ARL8B, RNF168, ULK3, NMB, PDZK1IP1, CPEB2, OSBPL5

Column: pcbi.1010761.s009.xlsx-Epi_GEMs-V3228
Genes (41): HINFP, CLDN7, USP51, CMPK2, EIF5A2, BTBD7, SNAI3, RBL1, SEC31B, LIG4, COX7A1, AKAP8L, AKAP10, LRIF1, CMTR2, TRMT10C, RASGRP4, SEC24A, ZNF736, YTHDF3, KRT17, GAK, PPP3R1, EIF4E3, MAP3K12, ARHGEF26, ST3GAL6, POU5F2, P4HA1, TMEM168, ZNF585A, SDC1, NCDN, PIF1, NDOR1, CHD3, PDE7A, RBM10, FCHO1, RNF135, DUOX1

Column: pcbi.1010761.s009.xlsx-Epi_GEMs-V3229
Genes (40): SGSM1, PLCG2, PEX1, TSPAN1, ANKZF1, GKAP1, SNX22, ASNS, ARHGAP11B, MRPL53, LRCOL1, PPP3R1, MIEF1, HIP1, COL6A2, STK38, DCP1A, ZCWPW1, NFIB, TIPARP, TENT5A, FABP4, CBLL1, CRIM1, CCL3, CASD1, ZMYM6, PARP12, FUOM, MAL2, TSPAN2, MEF2A, H6PD, VPS13B, CKAP4, TIPE1, MASP1, RBM27, HAS1, RAB9A

Column: pcbi.1010761.s009.xlsx-Epi_GEMs-V3230
Genes (44): DNASE1, CSF1, ITGA1, AGAP6, RHOV, TFRC, NEK4, KRABD2, ZNF143, EGR3, ST3GAL1, DAPK2, CASP2, NECAP1, SMNDC1, TMEM191C, NDST2, CDCA7, TK2, SPG11, HYCC1, ODAD3, MYSM1, TMEM209, PIEZO1, CFAP410, SNX30, RBM33, SMCO4, PPP6R1, IRAK3, KIAA1328, IGFBP6, LRRC58, HECA, STAT6, ZNF518B, TRIM14, PHKG2, EPHA1, MUC16, WAPL, BBIP1, ZNF780B

Column: pcbi.1010761.s009.xlsx-Epi_GEMs-V3231
Genes (41): BCKDHA, TSPOAP1, WHAMM, ROBO4, FMR1, DDX60L, ZNF304, TPPP3, CCDC97, FAM184B, PLCL1, GZF1, ZNF839, TSPYL2, ARL8A, CXCL13, H3C10, INPP5F, SENP7, CNKSR3, DUSP18, NUP50, FCHO1, TFDP2, CDKN2AIP, IRAG1, PDLIM5, CHD1L, MAP3K7, NOMO3, ARHGEF2, B3GNT5, C17orf67, ABR, ZNF440, SIDT2, CAPG, C12orf60, SPATA33, RASA1, C10orf95

Column: pcbi.1010761.s009.xlsx-Epi_GEMs-V3232
Genes (45): DCP1A, WHRN, FASLG, ADCY7, TSPYL2, SLN, TBCCD1, BROX, RNF19B, UBR2, MTHFR, ARMC5, NR4A3, PERP, ARAP1, USP19, ABCA7, TRIM13, SIMC1, ARSB, ZFPM1, RANBP9, CSF1R, BNIP3, CYP4V2, KMO, MYH11, HS3ST3B1, PDE12, KRT15, ZNF583, DUSP4, LAPTM4A, RANBP2, ST3GAL1, NOMO3, RGS2, MARCKSL1, SPP1, MMP2, SLC38A10, CALCRL, ZNF766, EIF5A2, PYGO2

Column: pcbi.1010761.s009.xlsx-Epi_GEMs-V3233
Genes (44): MTMR12, KLF12, FHIT, CXCL6, PPTC7, SETD1B, USP49, STK38, PDE4D, ZBTB33, CDK1, DCAF16, SDC4, CFD, ZNF407, CXCL8, TFDP2, IFNG, VIM, CLN8, KCTD18, GPR15LG, IFIT5, PLEKHH2, KDM7A, PRDM8, TBC1D15, ATP5MGL, STK38L, OTUD3, EEIG1, PRPF39, PDK1, DZIP3, SMOC2, NRP1, PLPP1, PREX1, CD248, ASB1, MDFIC, DGKD, MAP3K11, CTSZ
